Paper: PMC9481908 (part 1 of 2)
Source: Rummagene, which extracts columns of genes from supplementary tables. Genes are given as human symbols even where the study used another organism, and not in the table's order.

Column: mmc2.xlsx-marker_genes-Unnamed_1
Caption: populations (Figure 1D; see experimental procedures). Marker genes for each cell population were computed (**Table S1**)  Table S1. Marker genes of identified cell populations, related to Figure 1The reported marker genes were identified using the Wilcoxon rank sum test, with a logFC threshold of 0.25 and Bonferroni correction for multiple testing
Genes (488): ACTL6A, ANAPC11, ANLN, ANP32B, ANP32E, ANXA5, ARHGAP11A, ARHGAP11B, ARL6IP1, ARL6IP6, ASCL1, ASPM, ASRGL1, ATAD2, ATAD5, AURKA, AURKB, BARD1, BAZ1A, BAZ1B, BIRC5, BLM, BRCA1, BRCA2, BRD8, BRIP1, BTG3, BUB1, BUB1B, BUB3, C21orf58, CARHSP1, CBX3, CBX5, CCDC14, CCDC150, CCDC18, CCDC34, CCNA2, CCNB1, CCNB2, CCND2, CCNE2, CCNF, CDC20, CDC25B, CDC25C, CDC45, CDC6, CDCA2, CDCA3, CDCA4, CDCA5, CDCA7, CDCA7L, CDCA8, CDK1, CDK2, CDK4, CDK5RAP2, CDK6, CDKN2C, CDKN3, CDT1, CENPA, CENPC, CENPE, CENPF, CENPH, CENPK, CENPL, CENPM, CENPN, CENPO, CENPQ, CENPU, CENPV, CENPW, CEP128, CEP135, CEP152, CEP295, CEP55, CEP70, CEP78, CHAF1A, CHD7, CHEK1, CHRDL1, CIP2A, CKAP2, CKAP2L, CKAP5, CKB, CKS1B, CKS2, CLIC1, CLSPN, CMC2, CNTLN, CNTRL, CPAP, CREB5, CTDSPL2, CTNNAL1, DACH1, DBF4, DBI, DCP2, DCXR, DDX11, DDX39A, DEK, DEPDC1, DEPDC1B, DHFR, DIAPH3, DLGAP5, DLL1, DLX1, DLX2, DMRTA2, DNA2, DNAJC9, DNMT1, DSN1, DTL, DTYMK, DUT, DYNC2I2, E2F3, E2F7, E2F8, ECI1, ECT2, EEF1D, EMX2, ENY2, EPB41L2, ERH, ESCO2, EXO1, EXOSC8, EXOSC9, EZH2, EZR, FAM111A, FAM111B, FANCD2, FANCI, FBL, FBLN1, FBXO5, FEN1, FOXM1, FUS, G3BP1, GAD2, GAS1, GAS2L3, GEN1, GGCT, GINS1, GINS2, GINS4, GLI3, GLO1, GMNN, GNG11, GNG5, GPSM2, GSTP1, GTSE1, H1-10, H1-2, H1-3, H1-4, H1-5, H2AC14, H2AC20, H2AX, H2AZ1, H2AZ2, H4C3, HAT1, HAUS1, HAUS6, HAUS8, HDGF, HELLS, HES1, HES5, HES6, HEY1, HIRIP3, HJURP, HMG20B, HMGA2, HMGB1, HMGB2, HMGB3, HMGN1, HMGN2, HMGN3, HMGN5, HMGXB4, HMMR, HNRNPA0, HNRNPA1, HNRNPA2B1, HNRNPAB, HNRNPD, HNRNPDL, HNRNPF, HNRNPH1, HNRNPH3, HNRNPK, HNRNPM, HNRNPR, HNRNPU, HNRNPUL1, HP1BP3, HSP90B1, ID4, IDH2, IFT25, IGF2BP1, ILF2, ILF3, INCENP, IQGAP1, ITGB3BP, JADE1, KIF11, KIF14, KIF15, KIF18A, KIF18B, KIF20A, KIF20B, KIF22, KIF23, KIF2C, KIF4A, KIF5B, KIFC1, KNL1, KNSTRN, KPNA2, KPNB1, LBR, LDHB, LHX2, LIG1, LIMA1, LMNB1, LMNB2, LRR1, LSM3, LSM4, LSM5, MACROH2A1, MAD2L1, MAD2L2, MAGI1, MAGOH, MASTL, MCM10, MCM2, MCM3, MCM4, MCM6, MCM7, MCM8, MCUB, MDK, MELK, MGME1, MIS18A, MIS18BP1, MKI67, MMS22L, MND1, MPHOSPH9, MRPL51, MSH2, MSH6, MXD3, MYBL1, MYBL2, MYO10, MZT1, NAA38, NAP1L1, NASP, NCAPD2, NCAPD3, NCAPG, NCAPG2, NCAPH, NDC80, NDUFA6, NEDD1, NEIL3, NEK2, NES, NFIC, NME4, NMU, NONO, NPY, NSD2, NSMCE4A, NUCKS1, NUDCD2, NUDT1, NUF2, NUSAP1, OIP5, ORC6, PA2G4, PAICS, PARP1, PARPBP, PAX6, PBK, PCLAF, PCNA, PFN1, PHF19, PHGDH, PHIP, PHLDA1, PIF1, PIMREG, PLK1, PLK4, POLA1, POLD3, POLQ, POU3F2, PPDPF, PPIA, PPP2R5C, PRC1, PRIM1, PRKD3, PRKDC, PRR11, PSIP1, PSMC3, PSMC3IP, PSRC1, PTBP1, PTMA, PTTG1, RAB13, RACGAP1, RAD18, RAD21, RAD51AP1, RALY, RAN, RANBP1, RBBP7, RBBP8, RBL1, RBMX, RCC1, RDX, REST, RFC1, RFC3, RFC4, RHOA, RHOBTB3, RNASEH2A, RNASEH2B, RNF168, RPA3, RPLP0, RPLP1, RPS20, RPS6, RRM1, RRM2, RTKN2, SACK1D, SAE1, SAP30, SCAF11, SEPHS1, SEPTIN10, SEPTIN11, SFPQ, SFRP1, SGO1, SGO2, SHCBP1, SINHCAF, SIVA1, SKA1, SKA2, SKA3, SLF1, SMARCC1, SMC1A, SMC2, SMC3, SMC4, SMOC1, SNRPA, SNRPB, SNRPD1, SNRPD3, SNRPE, SNRPF, SNRPG, SOX2, SOX3, SOX9, SPA17, SPAG5, SPC24, SPC25, SPDL1, SRI, SRSF2, SRSF3, SRSF7, SSRP1, STAG2, STIL, SUPT16H, SUZ12, SYNCRIP, SYNE2, TACC3, TCF12, TEAD1, TFDP2, TGIF2, TIMELESS, TK1, TMA16, TMEM106C, TMEM123, TMEM237, TMEM97, TMPO, TMSB15A, TMSB4X, TMX1, TOP2A, TOPBP1, TPM4, TPX2, TRIM59, TRIP13, TROAP, TTF2, TTK, TUBA1B, TUBB, TUBB4B, TUBB6, TYMS, U2AF1, UACA, UBE2C, UBE2T, USP1, UTRN, VIM, VRK1, WDHD1, WDR76, WEE1, XRCC2, XRCC6, YBX1, YEATS4, ZEB1, ZFP36L1, ZGRF1, ZNF43, ZNF93, ZWINT

Column: mmc2.xlsx-marker_genes-Unnamed_7
Genes (413): ABLIM1, ACADVL, ACTN1, ADAMTS1, ADAMTS3, ADD3, ADGRV1, AEBP1, AGT, AHNAK, ALCAM, ALDH9A1, ANGPTL4, ANXA1, ANXA2, APCDD1, APLP2, APOE, AQP4, ARHGAP29, ARHGAP5, ARID5B, ARMC3, ATF3, ATP1A2, ATP1B2, ATP2B1, B2M, BAMBI, BBX, BDH2, BHLHE40, BHLHE41, BMP7, BOC, BTG2, C1orf54, C6orf118, CA2, CA4, CACHD1, CALB1, CALD1, CALR, CALU, CANX, CAST, CAVIN1, CCDC146, CCDC80, CCL2, CCN1, CCN2, CCND1, CCNL1, CCPG1, CD164, CD44, CD59, CD63, CD9, CD99, CDH2, CDO1, CEBPD, CETN2, CFAP126, CFAP43, CFAP44, CFAP45, CFAP70, CFAP90, CFAP91, CIB1, CIMAP3, CLDN5, CLU, CNKSR3, CNN3, CNTNAP2, COBLL1, COL11A1, COL1A2, COL21A1, COL4A5, COL4A6, COL9A1, COL9A2, COLEC12, COLGALT2, COMT, COXFA4L2, CP, CRABP2, CRISPLD1, CRYAB, CTNNA1, CTSD, CTSL, CXCL14, CXCR4, CYP1B1, CYSTM1, DAB2, DCN, DDIT3, DENND2B, DIPK2A, DKK3, DLK1, DMD, DNALI1, DNPH1, DRC9, EDNRB, EEF1A1, EFEMP1, EFNA5, EFNB3, EGR1, EMC2, EMP2, ENKUR, EPCIP, EYA4, FAM107A, FAM114A1, FAM89A, FEZ2, FGFR1, FGFR2, FKBP10, FNDC3B, FOS, FOSB, FSTL1, FYB2, FZD3, GABBR2, GADD45B, GCC2, GCNT1, GDPD2, GEM, GINM1, GJA1, GLIS3, GLUD1, GNG12, GOLGB1, GOLIM4, GOLM1, GPC3, GPX8, GRAMD2B, GRIK1, GRM8, GSN, GULP1, HACD3, HDLBP, HEG1, HES4, HLA-A, HLA-E, HOATZ, HSDL2, HSPA5, HSPB1, HSPB8, HSPD1, HTR2C, HTRA1, ID1, ID3, IER3, IFI27L2, IFI6, IFITM1, IFITM2, IFITM3, IFT57, IGF1, IGFBP5, IGFBP7, IL17RD, IL6ST, INTU, IQGAP2, IRF1, ITGA6, ITGB1, ITIH5, ITM2B, ITM2C, ITPKB, JAM2, JUN, JUNB, KCNJ13, KDELR1, KIF9, KLHDC8B, KLK10, KRT18, KTN1, LAMA2, LAMB1, LAMP1, LAMP2, LGALS3, LGALS3BP, LGI1, LHFPL6, LMAN1, LMNA, LMX1A, LPAR1, LPL, LRP10, LRRIQ1, LRRN2, LYN, LYPD1, MAF, MAFF, MAGT1, MAP3K19, MAP7, MASP1, MATN2, MCL1, MEGF10, MESD, MEST, METRN, MGST1, MLF1, MMP14, MRPS6, MSX1, MYADM, MYL12A, NBPF10, NEBL, NEK11, NFE2L2, NFIA, NIBAN1, NPC2, NPHP1, NPNT, NR2F1, NTRK2, NUPR1, OLFM3, OSBPL1A, OTX2, P4HA1, PALLD, PAM, PARP14, PAX3, PBXIP1, PCP4, PDIA3, PDIA4, PDIA6, PDLIM5, PEA15, PHACTR2, PLAAT3, PLEKHA4, PLEKHA5, PLP1, PLPP3, PLS3, PLTP, PLXDC2, PMCH, PMP22, PON2, PRDX6, PRNP, PRTG, PSAP, PSAT1, PTGDS, PTN, PTPN13, QKI, QPRT, RAB11FIP1, RALGPS2, RASSF8, RASSF9, RBM47, RBMS1, RBP1, RCN1, RDH10, RFX4, RHOC, RIN2, RPE65, RPGR, RPL12, RPL13A, RPL41, RPS12, RPS27L, RRBP1, RSPH1, RSPO1, RSPO2, RSPO3, S100A10, S100A11, S100A6, SAMD5, SASH1, SAT1, SDC2, SDK2, SELENOM, SELENOP, SERF2, SERPINE2, SERPINF1, SERPINH1, SESN3, SFRP2, SLC16A10, SLC2A1, SLC5A3, SLC7A11, SLC7A8, SLIT2, SLIT3, SMIM30, SOX21, SOX6, SPAG1, SPAG16, SPAG17, SPARC, SPARCL1, SPART, SPATS2L, SPEF2, SPMIP6, SPRY1, SQSTM1, STK33, STXBP3, SULF1, SULF2, TAGLN2, TEX9, TIMP1, TIMP2, TIMP3, TIPARP, TJP1, TLE4, TLN1, TM4SF1, TMBIM4, TMBIM6, TMED10, TMEM14C, TMEM170A, TMEM47, TNC, TNFRSF12A, TPBG, TPM1, TPPP3, TPT1, TRAM1, TRH, TRPM3, TSHZ2, TSPAN3, TSPAN6, TSTD1, TTR, TTYH1, UBXN4, VASN, VCL, VGLL4, VIPR2, VWA3A, WASF2, WIF1, WLS, WNT2B, WNT5A, WWTR1, YAP1, YBX3, ZFHX4, ZFP36, ZFP36L2, ZFYVE16, ZIC1, ZIC2, ZIC4, ZNF106, ZNF503, ZNF521, ZNRF3

Column: mmc2.xlsx-marker_genes-Unnamed_13
Genes (64): ADCY1, ANK3, ANKRD12, AUTS2, BCAT1, CA8, CDKN1A, CHMP2B, CITED2, CNTN2, CRABP1, DNER, EBF1, EBF2, EBF3, ELAVL2, EPB41, ETFB, FIGN, FOXP1, FOXP2, FSIP2, FSTL5, GAD1, GADD45A, GFRA1, INA, LHX1, LHX5, LRRN3, MAP1LC3B, NEFM, NETO2, NEUROD1, NHLH1, NNAT, NR2F2, NSG1, NTM, ONECUT2, PAX2, PBX3, PCDH9, PCP4L1, PKIA, POU4F1, RAPGEF5, RGMB, RGS16, ROBO3, RORA, SBK1, SCN3A, SRRM3, SUCO, TAGLN3, TENM2, TERF2IP, TFAP2A, TFAP2B, THSD7A, TNMD, ZNF385D, ZNF608

Column: mmc2.xlsx-marker_genes-Unnamed_19
Genes (372): AASDHPPT, ACOT7, ACSL4, ADCYAP1, ADGRL3, AHI1, AMPH, ANK2, AP1S2, APLP1, APOO, APP, ARHGAP36, ARL4C, ARPC5, ATCAY, ATL1, ATP1A3, ATP1B1, ATP5F1E, ATP5IF1, ATP5MC3, ATP5MK, ATP6AP2, ATP6V0B, ATP6V0E2, ATP6V1A, ATP6V1G2, ATP8A2, ATP9A, BASP1, BEX1, BEX2, BEX3, BEX4, BEX5, BLCAP, BRINP1, BTBD3, BTBD8, C22orf42, CA10, CA11, CACNA2D1, CACNA2D2, CADM2, CADM3, CALB2, CALM1, CALM2, CALM3, CALY, CAMK2B, CAMK2N1, CAMTA1, CCDC184, CD200, CDC42, CDH8, CDKL2, CDKN2D, CELF4, CELF5, CELF6, CHD5, CHGA, CHGB, CHL1, CISD1, CLCN4, CLTB, CMAS, CMIP, CNRIP1, CNTN1, COX17, COX6C, COX7A2, CREG2, CRMP1, CSRNP3, CXADR, CXXC4, CXXC5, CYCS, DAAM1, DACH2, DIRAS3, DNAJC12, DNAJC6, DNM1, DNM3, DPYSL2, DPYSL3, DPYSL5, DSTN, DYNC1I1, DYNLL2, DYNLRB1, DYNLT3, DZIP3, EIF4G2, ELAVL4, ELOVL4, ENO2, EPB41L1, ERC1, ERC2, FAM177A1, FAM216A, FGF12, FGF13, FGF14, FRRS1L, FXYD7, GABRA2, GABRA3, GABRB2, GABRB3, GABRG1, GABRG2, GAP43, GDAP1, GNAL, GNAO1, GNAS, GNB1, GNG2, GNG3, HDGFL3, HPCAL1, HPCAL4, HPRT1, HSBP1, HSP90AA1, IDS, IGSF1, KCNMA1, KIDINS220, KIF1A, KIF21B, KIF3A, KIF3B, KIF3C, KIF5A, KIF5C, KIFAP3, KLC1, L1CAM, LGI2, LHX9, LIN7B, LONRF2, LY6H, MAB21L1, MAB21L2, MAP1A, MAP1B, MAP1LC3A, MAP2, MAP6, MAP7D2, MAPRE2, MAPRE3, MAPT, MDH1, MLLT11, MMD, MORF4L2, MT-ATP6, MT-ATP8, MT-CO2, MT-CO3, MT-CYB, MT-ND4, MT-ND4L, MT-ND5, MT-ND6, MTCL3, MTURN, MYCBP2, MYO5A, MYT1L, NALF1, NAP1L2, NAP1L3, NAP1L5, NAPB, NCAM1, NDN, NDRG4, NDUFA5, NDUFB1, NEGR1, NEXMIF, NICOL1, NLRP1, NMNAT2, NOVA1, NPAS4, NRN1, NRP2, NRXN1, NRXN2, NSF, NSG2, OCIAD2, ODF2L, OLFM1, ONECUT3, OPTN, OXCT1, PAK3, PALM2AKAP2, PCDH10, PCDH17, PCDH7, PCLO, PCSK1, PCSK1N, PEBP1, PEG10, PGAP4, PGM2L1, PGRMC1, PIK3R1, PIK3R3, PITHD1, PKIB, PLCB4, PLD3, PLEKHB2, PNMA2, PNMA8A, POU2F2, PPFIA2, PPP1R1A, PPP1R9A, PPP2R2B, PPP2R2C, PREPL, PRKACB, PRKAR1A, PRKAR2B, PRKCB, PTPRN, PTPRO, RAB2A, RAB3A, RAB3B, RAB3C, RAB6B, RAB9B, RAC3, RADX, RALYL, RBFOX2, RCAN2, RCAN3, REEP1, REEP5, RELN, RFK, RGS2, RIMS1, RIMS2, RTN1, RTN4, RUFY3, RUNDC3B, RUNX1T1, SAMD3, SARAF, SCG2, SCG5, SCN2A, SCN3B, SCN9A, SCOC, SEC11C, SELENOW, SEMA3E, SEPTIN3, SEPTIN6, SERINC1, SEZ6L2, SGIP1, SH3BP5, SH3GL3, SH3KBP1, SIX3, SLC17A6, SLC22A17, SLC25A4, SLC38A1, SLC7A14, SMAP1, SMAP2, SMARCA1, SMIM18, SNAP25, SNAP91, SNCA, SNCB, SNRPN, SNX10, SOBP, SPINT2, SPOCK2, SPOCK3, SPTBN1, SST, ST8SIA3, STMN1, STMN2, STMN3, STMN4, STXBP1, SV2A, SYP, SYT1, SYT13, SYT4, SYT5, TAC1, TCEAL2, TCEAL3, TCEAL4, TCEAL5, TCEAL7, TENM1, THY1, TMEM130, TMEM14A, TMEM160, TMEM196, TMEM35A, TMEM59L, TMOD2, TMSB10, TMX4, TSC22D3, TSPAN13, TSPAN7, TSPYL4, TTC9B, TUBA1A, TUBB2A, TUBB2B, TUBB3, TUSC3, TXN, UBE2E2, UCHL1, UNC13A, USP11, VAMP2, VAT1, VAT1L, VDAC1, VGF, VSNL1, WSB2, XKR4, XPR1, YWHAB, YWHAG, YWHAH, YWHAZ, ZC2HC1A, ZCCHC12, ZFHX3

Column: mmc2.xlsx-marker_genes-Unnamed_25
Genes (435): AARS1, ABCE1, ACAP2, ACBD3, ADM, AEN, AIMP1, AIRIM, AKAP12, AKAP17A, ALDOA, ALG2, ALKBH5, AMD1, ANKRD11, ANXA11, ARCN1, ARF1, ARF4, ARFGAP3, ARL1, ARL5B, ARRDC3, ASCC3, ATF4, ATF5, ATP6V0E1, BAG5, BBC3, BCAS2, BET1, BLZF1, BNIP3, BNIP3L, BRD2, BRIX1, BTAF1, BTG1, BUD23, BUD31, C1orf52, CALR, CAMLG, CARS1, CCDC174, CCDC47, CCDC59, CCNG1, CCNK, CCNT1, CDK11A, CDK11B, CDK2AP2, CDKN2AIP, CEBPB, CEBPG, CEBPZ, CEP350, CEP85L, CHCHD7, CHD1, CHD2, CHORDC1, CHPF, CIAO2B, CIRSR, CLCN3, CLGN, CLINT1, CNBP, COPA, COPB1, COPB2, COQ10B, CREB3, CREBRF, CSKMT, CSTB, CWC25, DAD1, DCAF13, DDIT4, DDR2, DDX18, DDX21, DDX27, DDX42, DDX50, DDX55, DGUOK, DIS3, DNAJB1, DNAJB11, DNAJB2, DNAJB4, DNAJB9, DNAJC1, DNAJC10, DNAJC2, DNAJC25, DNAJC3, DNTTIP2, DPH3, DPM1, EBNA1BP2, EGLN3, EIF1, EIF2A, EIF2S1, EIF2S2, EIF2S3, EIF3D, EIF3M, EIF5, ENO1, EPRS1, ERC2, ERLEC1, ERO1A, ESCO1, ETF1, FAF2, FAM162A, FAU, FGFR1OP2, FTH1, FTL, GAR1, GATAD1, GBE1, GDF15, GFPT1, GNL2, GNL3, GOLGA2, GOLGA3, GOLGA4, GOLGA5, GOLT1B, GORASP2, GOSR1, GPI, GPNMB, GPT2, GTF2F1, GTPBP4, H1-0, H2AC6, H2BC12, H2BC5, HBD, HERPUD1, HEXIM1, HILPDA, HK2, HLA-B, HLA-C, HM13, HMOX1, HRK, HSP90AB1, HSPA13, HSPA1A, HSPA1B, HSPA4L, HSPA9, HSPH1, HYOU1, IARS1, IER2, IER3IP1, IFRD1, IFT20, IMPDH2, INSIG2, IRS2, ISCU, JMJD6, JMY, KDELR2, KDM3A, KHDC4, KLF4, KRT10, LACTB2, LAMTOR3, LAMTOR5, LAPTM4A, LARP1B, LARP6, LONP1, LRIF1, LRRC58, LRRC59, LSG1, LTAP1, LTN1, LZTFL1, MAFG, MAGEH1, MAGOH, MANF, MAP1LC3B2, MAP9, MCEE, MCFD2, MDM2, MED10, MED29, MED8, METTL16, MFSD2A, MIA3, MIMS1, MINDY2, MKNK2, MLEC, MPC1, MPHOSPH10, MRPL18, MT2A, MTHFD2, MXD1, MYDGF, N4BP2L2, NAMPT, NANS, NARS1, NDRG1, NEFH, NEU1, NIFK, NKAP, NOL7, NOL8, NOLC1, NOP56, NOP58, NPM1, NPRL2, NQO1, NSRP1, NUB1, NUCB2, NUDT21, NUFIP2, NUP58, NXT1, OAZ1, OSBP, OSER1, OSTC, P4HA2, P4HB, PDXDC1, PGK1, PGM3, PIK3C2A, PIM3, PLOD2, PLPP5, PMAIP1, PMM2, PNO1, PNP, PNPLA8, POLE3, POLR2A, POLR2C, POLR3D, PPFIA1, PPIB, PPIG, PPIL4, PPP1R15A, PPP1R15B, PPP2R2A, PRDX4, PRPF3, PRPF6, PSMA5, PSMD12, PTP4A1, PTRH2, RAB3GAP2, RAB5A, RAD23A, RANBP2, RARS1, RBBP6, RBM27, RBM39, RER1, RIOK3, RLF, RNMT, RPF2, RPL21, RPN1, RPS13, RPS19BP1, RPS5, RRAGC, RRM2B, RSL1D1, RSRC2, RSRP1, SAFB2, SAP18, SAR1B, SBDS, SCD, SCML1, SCNM1, SDF2L1, SDHD, SEC13, SEC23B, SEC24D, SEC31A, SEC61A1, SEC61B, SEC61G, SEC63, SEL1L, SELENOK, SELENOS, SEPHS2, SERP1, SERTAD1, SESN2, SF3A3, SGCG, SH3BGR, SHMT2, SIKE1, SLC16A1, SLC2A11, SLC2A3, SLC30A5, SLC31A1, SLC39A7, SLC3A2, SLFN5, SLU7, SMAD5, SNAPC1, SNIP1, SNU13, SON, SPRY2, SPTY2D1, SRA1, SRP54, SRPRA, SRPRB, SRRM1, SRSF5, SSR1, SSR3, SSR4, STC2, STT3A, SURF4, SYAP1, SYF2, TAF13, TAF1D, TAF7, TARS1, TAX1BP1, TBC1D15, TBC1D23, TCEA1, TCEAL9, TCP1, TFRC, THUMPD1, TIMM44, TIMMDC1, TM9SF2, TM9SF3, TMCO1, TMED2, TMED9, TMEM263, TMEM38B, TMEM50B, TMEM87A, TMF1, TNFRSF10B, TRA2B, TRIAP1, TRIB3, TRIP11, TRMT112, TSPYL2, TSR1, TXLNG, TXNIP, TXNRD1, UBC, UFL1, UFM1, ULBP1, UNC5B, UPP1, USO1, USP36, USPL1, UTP11, UTP3, UTP6, VEGFA, WARS1, WDR43, WDR45B, WDR74, WHAMM, XBP1, XPC, XPOT, YARS1, YIF1A, YIPF5, YME1L1, ZCCHC7, ZDBF2, ZFAND2A, ZFPL1, ZMAT3, ZMYM5, ZNF622, ZRANB2, ZRSR2

Column: mmc2.xlsx-marker_genes-Unnamed_31
Genes (156): ACAT2, ADAMTS9, AGO3, AK4, AKAP1, AMBN, ANGPTL1, ATP5MC2, B3GAT2, CA12, CCL14, CDON, CELSR1, CLNS1A, CMBL, DARS1, DCT, DEFB1, DHCR24, DOK5, DRC4, EFNB1, EFNB2, EIF3E, FABP7, FADS1, FADS2, FDFT1, FDPS, FGFBP3, FOXG1, FUT9, FZD8, GAPDH, GNAI2, GPC1, GPC4, GPC6, HDAC1, HMGCR, HMGCS1, IDI1, IFI44L, IGF2BP2, IGFBP2, IL33, INSIG1, ITGA2, ITGB8, LDHA, LDLR, LEF1, LIFR, LIPG, LIX1, LRP1, LRRC17, LTBP1, MID1, MOB3B, MPDZ, MPPED2, MSMO1, NACA, NOP53, NOTCH1, NOTCH2, PABPC1, PARD3, PGM1, PGRMC2, PKM, PLAGL1, PLCE1, POU3F3, PREX2, PTPRZ1, RACK1, RBPJ, RPL10A, RPL11, RPL13, RPL14, RPL18, RPL19, RPL22L1, RPL23, RPL24, RPL26, RPL27, RPL27A, RPL28, RPL3, RPL30, RPL31, RPL32, RPL34, RPL35, RPL35A, RPL36, RPL37, RPL37A, RPL39, RPL4, RPL5, RPL6, RPL7A, RPL8, RPLP2, RPS11, RPS14, RPS15, RPS15A, RPS16, RPS18, RPS19, RPS2, RPS21, RPS23, RPS24, RPS25, RPS27, RPS27A, RPS29, RPS3, RPS3A, RPS4X, RPS7, RPS8, RPS9, RPSA, S1PR1, SALL1, SAXO6, SCD, SCRN1, SKP2, SLC16A11, SLC1A3, SLC2A12, SOX12, SPATA13, SQLE, STARD4, STOX1, SVIL, TBL1X, TCF7L1, TCIM, TET1, TMEM131, TMEM132B, TNIP1, TPI1, USP12, VEPH1

Column: mmc2.xlsx-marker_genes-Unnamed_43
Genes (183): ABHD6, ABRACL, ADD2, AFF3, AGAP1, AKAP9, AKT3, ANP32A, ARFGEF3, ARPP21, ATAT1, B3GALT2, B3GAT1, BACH2, BCL11A, BCL11B, BCL7A, BHLHE22, BZW2, CA9, CACNA1E, CACNG8, CADM1, CAMK4, CAMKK2, CAMKV, CAP2, CCDC112, CCNI, CCSAP, CDC42EP3, CDH7, CDK5R1, CELF2, CELF3, CEP15, CEP170, CHD3, CLASP2, CLMP, CRYM, CSRP2, CTNND2, CTTNBP2, CYRIA, DAB1, DACT1, DCX, DLG2, DLGAP1, DOCK9, DOK6, DYNLL1, ELAVL3, ELMOD1, EML1, ENC1, EPB41L3, EPHA5, EPHA7, FAT3, FEZF2, FLRT2, FMNL2, FNBP1L, FRMD4B, GAREM1, GNAI1, GNPTAB, GPM6A, GPR12, GPR22, GPR85, GRIA2, GRIA3, GRIK2, GRIN2B, GUCY1A1, GUCY1A2, HIVEP2, HK1, HYCC1, ID2, IGSF3, JPH4, JPT1, KAZN, KCNQ3, KHDRBS3, LBH, LDB2, LIN7A, LINGO1, LMO3, LMO7, LRRC7, LYPLA1, MACO1, MACROD2, MCUR1, MED13L, MEF2C, MLLT3, MPPED1, MYO6, NAV1, NAV3, NBEA, NELL2, NEUROD2, NEUROD6, NFASC, NFIB, NFIX, NLGN1, NOL4, NR4A2, NRCAM, NSMF, NTS, NUDT3, OPCML, PAFAH1B3, PAK5, PALMD, PBX1, PDE1A, PHACTR3, PLK2, PLXNA2, PLXNA4, PPP3CA, PRDM8, PSD3, R3HDM1, RAI14, RASL11B, RBFOX1, RORB, RPRM, SATB2, SCG3, SCN2A, SEMA3A, SEMA3C, SERPINI1, SEZ6, SH3GL2, SHTN1, SLA, SLC17A7, SLC8A1, SMARCA2, SMS, SNX7, SOX11, SOX4, SOX5, SPIRE1, SPTAN1, SRGAP1, SRRM4, SSBP2, SSTR2, ST18, ST3GAL1, SYBU, SYT11, TBR1, THRA, TMEM108, TMEM132A, TOX, TRIM2, TRMT9B, TTC3, TTLL7, TUBB1, WASF1, WDR47, ZBTB18, ZEB2, ZNF91

Column: mmc2.xlsx-marker_genes-Unnamed_49
Genes (93): ACTB, ACTG1, ARX, BMERB1, BRINP2, C11orf96, CCDC88A, CHCHD2, CPLX2, CPNE6, CRACD, DCLK2, DENND5B, DLGAP4, DLX5, DLX6, DUSP4, ERBB4, ETV1, EVL, FAM184A, FGF9, FXYD6, GDAP1L1, GLRA2, GNAQ, GNG4, GRIA1, GRIP1, GRM3, GSE1, H3-3B, HTATSF1, KALRN, KAT6B, KITLG, KLHDC8A, KLHL35, LMBR1L, MARCKSL1, MDGA1, MEIS2, MTSS1, NR4A1, NREP, NRXN3, NXPH1, OAZ2, PDE4DIP, PDZRN3, PDZRN4, PFN2, PLCB1, PLEKHH2, PPP1R12B, PRDX2, PTGR3, PTOV1, RASSF2, RERE, RGN, RGS12, RGS21, RIPOR2, RND3, RNF44, ROBO2, RPAIN, SCGN, SLAIN1, SLC25A6, SLC32A1, SMARCD1, SNTG1, SP9, STC1, SYNPR, SYT10, SYT6, TCF4, TIAM2, TLE5, TMEM131L, TMSB15B, TNRC6C, TOX3, TP53I11, TSHZ1, VSTM2A, ZFAND5, ZNF428, ZNF704, ZNF711

Column: mmc4.xlsx-Sheet1-Unnamed_2
Caption: pairs (from 5 hCO batches) with 4,044 cells yielded 60 downregulated genes (Figure 2C; **Table S3**)  Table S3. Lists of differentially expressed genes in MAPT mutant versus control cells, related to Figures 2 and 3For differential gene expression analyses, the MAST test was used. Genes with Benjamini-Hochberg corrected p-values < 0.05 and logFC > 0.05 or < -0.05 are reported
Genes (127): ACSL4, ACTB, ADAMTS3, ADGRL3, ADRA2A, ALDOA, ALDOC, ANKRD36, ANKRD36C, ANP32A, ARFGEF3, ARMH4, BCL6, BNIP3, BNIP3L, CA9, CALB2, CCDC171, CDH12, CDH18, CHGB, DOK6, EDIL3, EGLN3, ELAVL3, ENO1, ENO2, EPHA3, FAM162A, FBXW7, FEZF2, FRMD4B, FSIP2, GABRG2, GNAL, GRIA2, GRIA3, GRIK3, GUCY1B1, H1-0, H3-3A, HILPDA, HK1, HMGB1, IGFBP2, IGFBP5, IGSF3, INA, JPT1, KDM3A, KHDRBS3, LDHA, LIN7A, LSAMP, MARCKS, MEIS2, MIF, MT-ATP6, MT-ATP8, MT-CO1, MT-CO2, MT-CO3, MT-CYB, MT-ND1, MT-ND2, MT-ND3, MT-ND4, MT-ND4L, MT-ND5, MT-ND6, MYO5B, NAP1L1, NDRG1, NEFM, NEGR1, NEUROD2, NEUROD6, NNAT, NR2F1, NRN1, NRXN1, NTS, OLFM1, P4HA1, PALMD, PBX1, PCDH10, PDE4D, PDK1, PFKP, PGK1, PLXDC2, PLXNA2, PLXNA4, POU3F2, PPIA, PTPRO, RND3, RPL10, RPL11, RPL27, RPL30, RPL5, S100A10, SATB2, SCN3A, SLC4A7, SOBP, SOX11, SOX4, SPATA22, SRP14, STC2, STMN1, SUCO, SYT1, TAOK1, TCEAL7, THSD7A, TMSB4X, TPT1, TXNIP, VCAN, VEGFA, WSB1, YWHAZ, ZNF385D

Column: mmc4.xlsx-Sheet1-Unnamed_8
Genes (11): EGLN1, ENO1, HK1, IGFBP2, IGFBP5, LDHA, OLFM1, PDK1, PFKP, POFUT4, PTPRF

Column: mmc4.xlsx-Sheet1-Unnamed_14
Genes (134): ADRA2A, AFAP1, ALCAM, ALDOA, ALDOC, ARHGAP20, ARLN, ASPH, ATP6AP2, BHLHE22, BNIP3L, C11orf96, CDH2, CEP170, CLMP, CNTN1, CSRP2, DCX, DENND5B, DOP1B, DUSP6, DYNC1I2, EEF1A1, EGLN1, EIF1, ELAVL3, ENO1, ENO2, EPHA3, FABP3, FAM162A, FOS, FRMD4B, GABRA2, GABRG2, GPC2, GPI, GSTM3, GUCY1B1, H1-0, H3-3A, HK1, HMGB1, ING2, ITM2B, ITM2C, KCNQ3, LDHA, LIMCH1, LRRC75A, MARCHF1, MARCKS, MASP1, MDH1, MEX3A, MLLT3, MN1, MT-CO1, MT-ND4L, MT3, NAP1L3, NAP1L5, NDN, NDRG1, NEUROD2, NHSL1, NPAS4, NRN1, NTS, OAZ1, OLFM1, P4HA1, PCDH11X, PDE4D, PDE4DIP, PDK1, PFKP, PGK1, PGRMC1, PHACTR3, PKM, PLXNA2, PNMA2, POU3F2, PRKX, PTMA, PTPRS, RAB1A, RASGRF1, RHEB, ROBO1, RORA, RPL10, RPL13A, RPL17, RPL18A, RPL41, RPL6, RPS27, RPS3A, RPS7, RPSA, SARAF, SBK1, SCG2, SCRG1, SEC61G, SEPTIN7, SLA, SLC16A1, SLC25A4, SLC2A3, SMAP2, SMS, SNRPN, SOX11, SOX4, SPATA22, SRGAP1, STC2, TAOK1, TENM4, TNIP1, TPI1, TTC28, TUBB4B, TXNIP, UBC, VGF, VSNL1, YBX1, YWHAE, ZNF462, ZSWIM6

Column: mmc4.xlsx-Sheet1-Unnamed_20
Genes (979): ABCE1, ACIN1, ACOT7, ACSL4, ADAMTS3, ADD3, ADGRG1, AFAP1, AFDN, AFF4, AHCYL1, AKAP13, AKAP7, AKAP8L, AKT3, AMER2, ANGEL2, ANK2, ANKRD10, ANKRD12, ANKRD36, ANKRD36C, ANKS1B, ANKZF1, ANP32B, ANP32E, AP2S1, APEX1, APLP1, APOO, ARF3, ARGLU1, ARL3, ARL4C, ARL4D, ARL5B, ARL6IP1, ARL6IP6, ARLN, ARPC2, ARPC5, ARRDC3, ASAH1, ASPH, ATAT1, ATF4, ATM, ATOX1, ATP11C, ATP2B1, ATP5F1C, ATP5F1E, ATP5IF1, ATP5ME, ATP5MF, ATP5MK, ATP5PF, ATP6AP2, ATP6V0E2, ATP6V1D, ATP6V1G2, AUTS2, B3GALT2, BASP1, BAZ1A, BAZ2A, BAZ2B, BBLN, BCL10, BCL11A, BCLAF3, BEX1, BEX2, BEX3, BEX4, BLCAP, BLTP1, BNIP3, BNIP3L, BOC, BRD1, BRD2, BRIX1, BTG1, BUB3, C18orf32, C2orf80, C8orf34, CACNA1A, CADM1, CADM3, CALB2, CALD1, CALM1, CALM2, CALM3, CAMK2B, CAMK2N1, CASK, CBFA2T2, CCBE1, CCDC171, CCDC59, CCDC66, CCNB1IP1, CCND2, CCNG2, CCNL1, CCNL2, CCNT1, CCNT2, CCSER2, CCT4, CCT8, CD46, CD63, CD99L2, CDH18, CDH7, CDK12, CDK5RAP2, CDKL2, CDKL5, CDKN1B, CDKN2AIP, CDKN2D, CEBPZ, CENPF, CEP15, CEP152, CEP20, CEP44, CEP57, CEP95, CFDP1, CFL1, CHCHD2, CHCHD7, CHD1, CHD2, CHD3, CHD4, CHD5, CHD6, CHD7, CHGA, CHMP1B, CIRBP, CISD1, CKS2, CLCN4, CLK1, CLTB, CNBP, CNN3, CNOT2, CNOT6, CNOT7, CNR1, CNRIP1, CNTNAP2, CNTRL, COL25A1, COPA, COX16, COX17, COX20, COX6C, COX7A2, COX7B, COX8A, COXFA4, CPSF6, CRABP1, CREBRF, CREBZF, CREG2, CRYZL1, CTDSPL2, CWC25, CXADR, CYCS, CYRIA, DACH2, DBN1, DCAF16, DCAF8, DCP2, DCTN3, DCX, DDAH2, DDX17, DDX18, DDX21, DDX39B, DDX42, DDX5, DEK, DHCR24, DHX15, DHX9, DIDO1, DMD, DNAJC10, DPP6, DPP7, DPYSL2, DRAP1, DRAXIN, DSTN, DTD1, DYNC1I1, DYNC1LI2, DYNLRB1, DYNLT3, DYRK2, EDIL3, EEF1A1, EEF1A2, EEF1D, EEF2, EIF1AX, EIF2A, EIF2S2, EIF3A, EIF3B, EIF3D, EIF3E, EIF3H, EIF3L, EIF3M, EIF4A2, EIF4B, EIF5, ELMOD1, ELP2, EML1, EMSY, ENAH, ENC1, EP300, EPB41, EPB41L1, EPB41L3, EPC1, EPC2, EPHA5, EPHA7, EPHB1, ERC2, ETF1, EWSR1, EXOSC8, EZH2, EZR, FABP7, FADS1, FAM204A, FAM216A, FAU, FBL, FBXO21, FDFT1, FDPS, FERMT2, FEZ2, FGF12, FGF13, FGFR1OP2, FHL1, FKBP3, FLVCR1, FMNL2, FNBP4, FOXP1, FRMPD4, FSIP2, FTH1, FUBP1, FUNDC1, FUS, FXR1, FZD3, G3BP1, GABARAPL2, GABRA5, GABRB3, GADD45A, GADD45GIP1, GALNT13, GAP43, GAPVD1, GAS7, GATAD2B, GLRA2, GNAI1, GNAL, GNAO1, GNAS, GNG2, GNG3, GNL2, GNL3, GOLGA3, GOLIM4, GOLT1B, GPATCH2L, GPATCH8, GPBP1, GPM6A, GPR22, GPX4, GRB2, GREM2, GRIA2, GRIA3, GRIPAP1, GRM3, GRM5, GSE1, GTF2B, GTF2H5, H2AZ1, H4C3, HADHA, HAUS6, HCFC2, HDGFL3, HES6, HEXIM1, HEY1, HINT1, HIPK2, HMGB1, HMGB2, HMGB3, HMGCR, HMGCS1, HMGN1, HMGN2, HMGXB4, HNRNPA0, HNRNPA1, HNRNPA2B1, HNRNPDL, HNRNPF, HNRNPH1, HNRNPH3, HNRNPUL1, HPRT1, HS3ST4, HSPA1B, IDI1, IFI16, IFRD1, IGF1R, IGF2BP2, IGFBP2, IGFBP5, IGSF21, ILF2, ILF3, IMPDH2, INA, ING2, ING3, ING5, INSIG1, IP6K2, IPO7, IPO9, IQGAP1, IREB2, IST1, ITM2C, IVNS1ABP, JAKMIP1, JAZF1, JMY, JPT1, KANSL1, KCNJ3, KDM5A, KDM5B, KHDC4, KHDRBS2, KHDRBS3, KIDINS220, KIF1B, KIF20B, KIF21A, KIF3A, KIF3B, KIF5B, KIFAP3, KIT, KLF6, KLHL24, KLHL28, KMT5B, LAPTM4A, LAS1L, LBR, LCOR, LCORL, LDLR, LDOC1, LIAS, LIMA1, LMO4, LRIF1, LSAMP, LTN1, LUC7L, LUC7L3, LY6H, LYPD1, MAGED1, MAK16, MAP1B, MAP1LC3A, MAP7D2, MAPRE2, MAPT, MARCHF6, MARCKSL1, MARF1, MATR3, MCL1, MCM7, MDK, MDM4, MEX3A, MEX3B, MGA, MIB1, MIEN1, MIF, MMD, MON2, MORC3, MORF4L1, MORF4L2, MPHOSPH10, MPPED1, MRPL33, MRPL42, MSH6, MSI2, MSL3, MSMO1, MSRA, MTCH2, MTDH, MTF2, MTR, MTURN, MTX3, MXD1, MYL12B, MYO5A, MYO5B, MYO6, MYSM1, MYT1, NAA25, NACA, NALF1, NAP1L1, NAP1L3, NAP1L5, NARF, NASP, NCAM1, NCAPG, NCOR1, NDRG4, NDUFA1, NDUFA11, NDUFA13, NDUFA3, NDUFA5, NDUFAF2, NDUFB1, NDUFB11, NDUFB2, NDUFC2, NECAB1, NEFM, NEGR1, NELFCD, NETO2, NEXMIF, NFIA, NFIB, NFIX, NGDN, NICOL1, NKAIN4, NKAPD1, NKTR, NOL8, NOL9, NONO, NOP53, NOP58, NPHP3, NPM1, NPRL2, NRXN1, NRXN2, NSG1, NSG2, NSUN2, NUCB2, NUFIP2, NUMA1, NUP160, NUP54, NUP58, OGA, OLFM1, ORC6, OSBPL1A, OSGEP, OXSR1, PAICS, PAK3, PALLD, PANK3, PARP2, PAXBP1, PBX1, PCF11, PCLO, PCMTD1, PCNA, PCNT, PCSK1N, PCSK5, PDAP1, PDCD4, PDCD6IP, PDHA1, PDIA3, PDS5A, PDYN, PEBP1, PEG3, PELI1, PELI2, PEX5L, PFDN5, PGAM1, PGK1, PHACTR4, PHB2, PHF21A, PHIP, PHLDA1, PHPT1, PJA1, PKIA, PLPP5, PLPPR5, PLXDC2, PLXNA2, PNISR, PNN, POLE3, POLR2A, POLR2B, POU2F1, PPFIA1, PPIA, PPIL3, PPP1CC, PPP1R10, PPP1R15B, PPP1R9A, PPP4R2, PPP4R3A, PRAF2, PRDM8, PRDX2, PRDX4, PRKAR2B, PRKCE, PRKCSH, PRP4K, PRPF38A, PRPF38B, PRPF39, PRPF4, PRPF40A, PRPF6, PRPF8, PSD3, PSIP1, PSMD10, PSMD5, PSME4, PTBP1, PTK2, PTMS, PTN, PTPRO, PTTG1IP, PURB, QKI, RAB2A, RAB33A, RAB3A, RAB3GAP2, RAB9B, RABGGTB, RAC3, RACK1, RAF1, RANBP2, RBBP7, RBFOX1, RBM25, RBM27, RBM28, RBM3, RBM33, RBM39, RBM5, RBM6, RBMX2, RBPJ, RCAN1, REEP1, RETREG1, RFK, RFX3, RHOB, RHOBTB3, RIC8B, RIMKLB, RIMS1, RLF, RLIM, RNF44, RNPC3, RO60, ROBO2, ROMO1, RPF2, RPL10A, RPL11, RPL12, RPL13, RPL13A, RPL14, RPL15, RPL18, RPL19, RPL22, RPL22L1, RPL23, RPL24, RPL26, RPL27, RPL27A, RPL28, RPL3, RPL30, RPL31, RPL32, RPL34, RPL35, RPL35A, RPL36AL, RPL37, RPL37A, RPL38, RPL4, RPL5, RPL6, RPL7A, RPL8, RPL9, RPLP0, RPLP1, RPLP2, RPRM, RPS10, RPS11, RPS12, RPS13, RPS14, RPS15, RPS15A, RPS16, RPS18, RPS19, RPS2, RPS20, RPS21, RPS23, RPS25, RPS27A, RPS27L, RPS3, RPS3A, RPS4X, RPS5, RPS6, RPS7, RPS8, RPS9, RPSA, RRN3, RSF1, RSL1D1, RSRP1, RTN4, RUNX1T1, RYBP, S100A10, SAT1, SAT2, SATB2, SBNO1, SCAI, SCG2, SCN2A, SCUBE1, SEC11C, SEC61G, SECISBP2, SELENOW, SEMA3E, SEPTIN3, SEPTIN7, SETD5, SEZ6L2, SF1, SF3A3, SF3B1, SFPQ, SFRP1, SGIP1, SH3GL3, SH3KBP1, SHISA2, SHTN1, SINHCAF, SKP1, SLA, SLC16A2, SLC25A3, SLC25A36, SLC25A4, SLC25A6, SLC30A7, SLC38A2, SLC4A7, SLITRK4, SLN, SLU7, SMAP1, SMAP2, SMARCA1, SMARCA5, SMARCC1, SMARCD1, SMC5, SMCHD1, SMG1, SMIM11, SMIM29, SMNDC1, SMS, SNAP25, SNRNP200, SNRPE, SNRPN, SNURF, SNX10, SOBP, SOD1, SON, SORBS2, SORCS1, SPAG9, SPART, SPEN, SPHKAP, SPSB3, SPTAN1, SPTY2D1, SQLE, SRP14, SRRM1, SRRM2, SRRT, SRSF1, SRSF11, SRSF2, SRSF3, SRSF5, SRSF6, SRSF7, SSR2, SSR4, ST18, ST3GAL1, SUN1, SUN2, SUPT6H, SV2A, SYF2, SYNCRIP, SYT11, SYT5, TAF1, TAF1D, TAF7, TAX1BP1, TBCA, TBCC, TCEAL1, TCEAL2, TCEAL3, TCEAL4, TCEAL5, TCEAL6, TCEAL7, TCEAL8, TCEAL9, TCERG1, TCF12, TERF2IP, TET3, TFDP2, THRAP3, THSD7A, TIA1, TIAL1, TIMM17B, TIMP2, TLE1, TLE4, TMA7, TMEM106B, TMEM108, TMEM14A, TMEM150C, TMEM160, TMEM35A, TMEM43, TMEM59, TMEM87A, TMEM97, TMPO, TMSB4X, TMX3, TNPO1, TOGARAM1, TOX, TP53BP2, TPM3, TPT1, TRA2A, TRAF4, TRAPPC1, TRIM13, TRIM24, TRIM4, TRIM52, TRMT13, TRMT9B, TRPM7, TSHZ3, TSPAN2, TSPAN5, TSPAN7, TSPO, TSTD1, TTC14, TTC17, TTC9B, TTR, TUBA1A, TUBA1B, TUBA1C, TUBB2A, TUBB4A, TUSC3, TUT7, TXLNG, TXN, TXNL1, U2AF1, UBA52, UBE2D3, UBE2I, UBN1, UBQLN2, UBXN7, UCHL1, UQCR11, UQCRQ, USP11, USP27X, USP3, USP33, USP34, USP48, USP49, USPL1, VAMP2, VDAC1, VIRMA, WAPL, WASHC3, WDR43, WDR44, WDR74, WIPF3, WRN, WSB1, WTAP, XIAP, XKR4, XPO1, XRCC5, XRN2, YARS1, YBX1, YEATS2, YME1L1, YTHDF2, YWHAB, YWHAE, YWHAH, YWHAQ, YWHAZ, YY1, ZBTB10, ZBTB11, ZBTB18, ZBTB35, ZC2HC1A, ZC3H11A, ZCCHC12, ZCCHC17, ZDHHC9, ZEB1, ZFAND5, ZFHX3, ZFP30, ZMYM2, ZMYND11, ZNF121, ZNF146, ZNF160, ZNF195, ZNF24, ZNF260, ZNF280D, ZNF281, ZNF286A, ZNF3, ZNF331, ZNF37A, ZNF385D, ZNF506, ZNF568, ZNF667, ZNF680, ZNF704, ZNF711, ZNF714, ZNF736, ZNF830
